Paper: PMC9709129
Gene lists read by software from the paper's tables and supplementary files (Rummagene). Names were converted to human gene symbols, whatever the organism studied; row order is not kept.

Column: fmed-09-1013660.nxml--Unnamed_0
Caption: reactions were set up using the gene specific TaqMan probes (Applied Biosystems) listed in **Table 1**  TaqMan gene expression assays used in the study (Thermo-Fisher Scientific Cat Number 4331182)ACTA2COL1A1CR1CR2CSPG4CXCL13FBXO2FCGR2BGAPDHPDGFRBTHY1TNFRSF1A
Genes (12): ACTA2, COL1A1, CR1, CR2, CSPG4, CXCL13, FBXO2, FCGR2B, GAPDH, PDGFRB, THY1, TNFRSF1A
